Gene lists read by software from the paper's tables and supplementary files (Rummagene). Names were converted to human gene symbols, whatever the organism studied; row order is not kept.

Genes (10): DKK3, GDF15, IGFBP7, IL6, LGALS3, MPO, NPPA, NPPB, TIMP1, WFDC2
Column: EJHF-22-2065-s001.docx-0-Gene
Caption: et al. 13 were used. Included organs and tissues are listed in online supplementary **Appendix**  Appendix S1. Methods. Table S1. Raw data of a selection of genes as analyzed in the bioinformatics analysis. Table showing the raw data and calculation procedures of a selection of genes encoding established and suggested HF biomarkers. Expression levels are shown for the heart separately and for the total body (for male and female tissues separately). Finally, the cardiac specificity of listed genes as calculated by the formula as described in Figure 1 is shown. Expression levels are represented as absolute read values in RNAseq as performed and published by Fagerberg et al. 13 Included organs and tissues in total body expression levels are adipose tissue, adrenal gland, appendix, bone marrow, brain colon, duodenum, esophagus, gall bladder, heart, kidney, liver, lung, lymph node, pancreas, salivary gland, skin, small intestine, spleen, stomach, thyroid gland, and prostate and testis for male, and endometrium and ovary for female. BMP‐10=Bone morphogenic protein 10. DKK3=Dickkopf‐3. GDF‐15=Growth differentiation factor 15. HE4=Human epididymis protein 4. IGFBP‐7=Insulin growth factor binding protein 7. IL‐6=Interleukin‐6. LGALS3=Gene encoding galectin‐3. MPO=Myeloperoxidase. NPPA=Natriuretic peptide precursor type A. NPPB=Natriuretic peptide precursor type B. TIMP‐1=Tissue inhibitor of metalloproteinase‐1. Table S2. Oligonucleotide pairs used for RT‐qPCR. Oligonucleotide pairs used for real‐time quantitative polymerase chain reaction. DKK3=Dickopf‐3. NPPA=Natriuretic peptide precursor type A. Table S3. Stability of human DKK3 in plasma. Included treatments are four freeze‐thaw cycles, storage of plasma samples at 4°C for 48 hours and storage of a plasma sample at room temperature for 48 hours. DKK3 values are shown as mean ± standard deviation. N=3 per group. DKK3=Dickkopf‐3. Table S4. Hemodynamics, cardiac dimensions and left ventricular remodeling in TAC, MI and obese/hypertensive mice. Data are presented as means ± standard error of the mean. AngII=Angiotensin‐II (final 4wks of 16wks HFD). CMR=Cardiac magnetic resonance imaging. dP/dTmax=Measure for left ventricular maximal contraction capacity, here corrected for maximal ventricular pressure. dP/dTmin=Measure for left ventricular maximal relaxation capacity, here corrected for maximal ventricular pressure. HFD=High fat diet (16wks). LFD=Low fat diet (16wks). LV=Left ventricle. LVEDV=Left ventricular end‐diastolic volume. LVEF=Left ventricular ejection fraction. LVESP=Left ventricular end‐systolic pressure. LVESV=Left ventricular end‐systolic volume. MI=Myocardial infarction (8wks). P‐catheter=Pressure catheter. TAC=Transverse aortic constriction (8wks). LV weight is corrected for tibia length to the power of 332. N=6‐20. *P < 0.05 versus respective sham group for TAC and MI, or LFD for HFD and HFD+AngII. #P<0.05 versus HFD. Data as published before in Theranostics9 and Scientific Reports19, but p [...]

Paper: PMC7756877
